Source: Rummagene, which extracts columns of genes from supplementary tables. Genes are given as human symbols even where the study used another organism, and not in the table's order.

Genes (1871): AAGAB, AAR2, AASDH, ABCB6, ABCB8, ABCD1, ABHD14B, ABHD15, ABHD17A, ABHD4, ABT1, ACADS, ACAP1, ACAP3, ACAT1, ACAT2, ACBD7, ACD, ACOT4, ACOT7, ACP2, ACRBP, ACTA1, ACTL10, ACTN4, ADCK2, ADD2, ADGRA3, ADGRE2, ADGRE5, ADGRG1, ADM5, ADO, ADRB1, AEBP1, AGAP2, AGBL5, AGO1, AGPAT2, AIF1, AK3, AK4, AKAP1, AKAP14, AKIP1, AKIRIN1, AKR1B1, AKR1C3, ALAD, ALDH16A1, ALDH1A1, ALDH3A2, ALDOC, ALG10B, ALG8, ALKBH2, ALKBH7, ALOX5, ALOX5AP, AMBP, AMH, AMIGO3, AMN, AMPD2, ANAPC15, ANG, ANGEL1, ANKRD13B, ANKRD37, ANKRD52, ANKRD54, ANKRD61, ANKRD9, ANO8, ANXA1, ANXA2, ANXA6, AOAH, AP1AR, AP1B1, AP1G2, AP1S3, APBB1, APH1B, APLP1, APLP2, APOBEC2, APOBEC3C, APOC2, APOD, APOM, ARAF, ARAP1, ARF6, ARFGAP1, ARHGAP25, ARHGAP27, ARHGAP4, ARHGEF2, ARHGEF39, ARID4B, ARL11, ARL4C, ARL4D, ARL8A, ARMC5, ARMCX5, ARNT2, ARRB2, ARSD, ASAH1, ASB1, ASB13, ASCC2, ASH2L, ASIP, ASPHD2, ASRGL1, ATAD2, ATAD5, ATG101, ATG12, ATG16L2, ATG2A, ATG9A, ATL3, ATN1, ATOX1, ATP13A2, ATP1A3, ATP6AP1, ATP6V0C, ATP6V0E2, ATP6V1G2, ATP8B2, ATPAF2, ATXN7L2, ATXN7L3, AVIL, AZI2, B3GALT6, B4GALT2, B4GALT3, B4GAT1, BABAM1, BACC1, BAG2, BAG5, BAHD1, BASP1, BATF3, BBS10, BCAR3, BCAT2, BCKDK, BCL11A, BCL2A1, BCL2L11, BCL2L2, BCL6B, BCS1L, BEST3, BEST4, BHLHE40, BHLHE41, BIN1, BIRC5, BLOC1S1, BLOC1S3, BMF, BMP3, BNIP3, BNIPL, BOLA1, BORA, BPGM, BRAT1, BRD1, BRF2, BRICD5, BST1, BST2, BTBD6, BTBD7, BTF3L4, BTG1, BTG2, BTK, BTN2A1, BTN2A2, BTN3A1, BTNL9, BUD13, C11orf58, C11orf71, C11orf96, C11orf98, C16orf54, C16orf86, C16orf95, C18orf32, C19orf33, C1S, C1orf174, C1orf216, C1orf52, C1orf53, C1orf56, C22orf39, C2orf15, C2orf68, C6orf47, C7orf25, C8orf58, C8orf82, C8orf89, C9orf40, CABLES2, CACFD1, CACNA2D4, CAD, CALCB, CALCOCO2, CALHM2, CAMSAP1, CAMTA2, CAP2, CAPNS1, CAPRIN1, CARHSP1, CARNS1, CARS2, CATSPER3, CATSPERH, CAV1, CBX2, CC2D1A, CC2D1B, CCAR2, CCDC102A, CCDC106, CCDC121, CCDC124, CCDC136, CCDC174, CCDC28A, CCDC28B, CCDC34, CCDC51, CCDC74A, CCDC85B, CCDC9, CCDC90B, CCHCR1, CCL3, CCL3L3, CCL4L2, CCNB1, CCNB1IP1, CCNE1, CCNF, CCNO, CCR1, CCT6B, CD163L1, CD180, CD24, CD37, CD44, CD68, CD69, CD82, CD93, CD96, CDC25B, CDC25C, CDC42, CDC42EP2, CDC42EP5, CDCA2, CDCA4, CDCA5, CDCA7, CDCA7L, CDCA8, CDK10, CDK11A, CDK11B, CDK16, CDK2, CDK5R1, CDK9, CDKN1A, CDKN1C, CDKN2A, CDKN2D, CDKN3, CDNF, CDR2, CDT1, CEACAM21, CEBPD, CEBPZ, CEND1, CENPA, CENPC, CENPQ, CENPT, CENPV, CEP131, CEP19, CEP290, CEP72, CEP95, CEPT1, CES2, CFAP20, CHAC2, CHCHD5, CHI3L2, CHMP2A, CHMP4A, CHRNA10, CHST2, CHST5, CHURC1-FNTB, CIDEB, CISD3, CITED1, CKAP2L, CKB, CLASRP, CLCC1, CLDN15, CLDND2, CLEC11A, CLEC4A, CLEC4E, CLN8, CLPX, CLTB, CMTM1, CMTM3, CNEP1R1, CNFN, CNP, COL8A2, COLGALT1, COMMD2, COMMD4, COMMD8, COMMD9, COPE, COPG2, COPS5, COPS6, COPS7A, COQ10A, COQ5, COX20, COX8A, COXFA4L2, COXFA4L3, CPNE1, CPNE2, CPQ, CPSF1, CPSF4, CPSF7, CPT2, CPTP, CPXM1, CRABP2, CRAT, CRB3, CREB3, CRTAP, CRYL1, CSAD, CSPG5, CSRNP1, CSRP2, CST3, CSTA, CTDNEP1, CTDP1, CTPS1, CTPS2, CTRL, CTSF, CTSO, CTSZ, CTTN, CTXN1, CUEDC2, CUL4B, CUTA, CXCL8, CXXC4, CYB561, CYB561D2, CYB5R1, CYP20A1, CYP27B1, CYP2R1, CYP51A1, CYSTM1, CYTH2, CYTIP, DAPK3, DAPL1, DAXX, DBF4, DBF4B, DBP, DCAF10, DCAF11, DCLRE1B, DCP1B, DCTN5, DCTPP1, DDA1, DDB1, DDIT4, DDN, DDX11, DDX20, DDX41, DEDD2, DEFA3, DENND1C, DENND6A, DEPDC1, DERL3, DEXI, DFFA, DFFB, DGCR6L, DHRS1, DHRS13, DHRS3, DHRS9, DHX9, DLL1, DLL3, DLX2, DMWD, DNAAF5, DNAJB12, DNAJB5, DNAJC16, DNAJC25, DNAJC30, DNAJC7, DNAL4, DNASE1L1, DNASE2, DNMT1, DNTT, DOCK6, DPEP1, DPM3, DPP3, DPP7, DTX2, DTX3, DTX3L, DUSP1, DUSP14, DUSP2, DUSP28, DUSP3, DUSP5, DUSP6, DUSP7, DUSP8, DVL3, DXO, DYNLL2, DYNLT1, DYRK2, E2F1, E2F8, ECE2, ECHDC3, ECI2, ECSIT, EDARADD, EDEM3, EDRF1, EFHD2, EGR1, EGR2, EGR3, EHD3, EHMT2, EI24, EID2, EIF2AK1, EIF2B4, EIF3F, EIF4B, EIF4EBP2, EIF4EBP3, EIF5A, ELP6, EMC1, EMC10, EMC8, EMID1, EML3, ENDOG, ENDOV, ENKD1, ENO2, ENO3, ENPP5, EPAS1, EPHB6, EPM2AIP1, EPOR, EPSTI1, ERAL1, ERCC3, ERGIC1, ERGIC3, ERMAP, ERV3-1, ESPNL, ETS2, ETV2, EVI2A, EXO5, EXOC3, EXOG, EXOSC2, EXOSC3, EXOSC4, EXOSC8, EXOSC9, F2RL3, FAAP24, FADD, FADS1, FADS2, FADS3, FAHD1, FAHD2A, FAHD2B, FAM111B, FAM120A, FAM171A1, FAM171A2, FAM174A, FAM177A1, FAM209B, FAM20B, FAM216A, FAM229A, FAM76B, FAM8A1, FANCD2OS, FANCG, FASTK, FBXL15, FBXO22, FBXO32, FBXO41, FBXO44, FBXO9, FCER1G, FCGRT, FDCSP, FEM1B, FES, FGFR1OP2, FGFRL1, FHL1, FHOD1, FIS1, FITM2, FKBP1B, FKBP2, FKBP4, FKBP7, FKBPL, FLAD1, FLCN, FLT3, FLVCR1, FMNL1, FOS, FOSB, FOSL2, FOXD2, FOXK1, FOXL1, FOXM1, FOXP3, FRAT1, FRAT2, FUNDC2, FURIN, FUZ, FXN, FXR2, FZD7, FZD8, G6PD, GABARAP, GABARAPL1, GADD45B, GADD45G, GAK, GAL3ST4, GALE, GALNT12, GALT, GAPDH, GAS1, GBP3, GCHFR, GDE1, GDF9, GDI2, GDPD3, GEMIN2, GEMIN4, GEMIN7, GFER, GFOD2, GGCX, GGH, GGT5, GHDC, GIMAP5, GIMAP8, GINS2, GIPC1, GLA, GLCCI1, GLI1, GLIPR2, GLMP, GM2A, GMCL1, GMEB1, GNB2, GNB4, GNL1, GNRH1, GOLGA6L4, GOLGA8B, GOLM1, GPATCH3, GPC2, GPI, GPIHBP1, GPKOW, GPN3, GPR132, GPR18, GPR180, GPSM1, GPX1, GPX7, GRAP, GRIPAP1, GSN, GSTA4, GSTK1, GSTZ1, GTF2A2, GTF2H2C, GTF2H3, GTF2H5, GTF3C5, GTPBP1, GTPBP6, GTPBP8, GYPC, GYS1, GZMA, GZMK, HACD4, HADH, HAL, HAPLN3, HBA1, HCFC1R1, HCST, HDAC10, HEATR3, HECTD3, HEMK1, HES6, HES7, HEY2, HGSNAT, HIGD2A, HINT3, HIP1R, HLA-DMB, HLA-DQA1, HLA-DQA2, HLA-E, HLA-G, HMG20B, HMGA1, HMGN3, HMGN5, HMX2, HNRNPAB, HOXA1, HOXA4, HOXB7, HOXC11, HP1BP3, HPDL, HPS1, HPS4, HRK, HSBP1L1, HSF2, HSP90B1, HSPA1A, HSPA1B, HSPA1L, HSPA8, HSPB1, HSPBP1, HSPE1, HSPG2, HTATIP2, HUS1, HYAL2, HYI, HYKK, ICA1, ICAM3, ICAM5, ICMT, ID2, ID3, IDH2, IDH3A, IDH3B, IDH3G, IER3, IER5L, IFFO1, IFI27, IFI27L2, IFI44, IFI44L, IFIT5, IFITM10, IFITM3, IFNAR1, IFNGR1, IFRD2, IFT22, IGBP1, IGFBP4, IGFLR1, IGHMBP2, IGIP, IKBKE, IKZF1, IKZF3, IKZF4, IL18BP, IL2RA, IMMP1L, IMP3, IMP4, IMPDH1, INCENP, ING4, INO80E, INPP5J, INPPL1, INSM1, INTS12, IP6K1, IQCC, IRAK1BP1, IREB2, IRF2BPL, IRF8, IRGM, IRX5, ISG20, ISG20L2, ISOC1, ISYNA1, ITGA5, ITM2C, ITPKA, ITPRIPL1, IZUMO4, JADE1, JKAMP, JMJD4, JMJD8, JOSD1, JUN, JUND, JUP, KANK2, KANK3, KAT2A, KAT5, KAT8, KAZALD1, KCNMB1, KCNQ2, KCTD12, KCTD18, KCTD5, KDM5B, KDSR, KIF20A, KIF20B, KIF22, KIF2A, KIFC1, KLC2, KLF16, KLF2, KLF3, KLF6, KLF9, KLHDC7B, KLHL17, KLHL21, KLHL24, KLHL33, KLHL9, KLK1, KLLN, KMT2D, KNSTRN, KRABD3, KREMEN1, KREMEN2, KRTAP4-12, LACTB2, LAMP5, LATS2, LAX1, LBH, LCE3E, LCMT1, LCMT2, LDLRAD2, LDLRAD3, LENG1, LENG8, LENG9, LGALS1, LGALS9, LGALS9C, LGR6, LIG4, LILRA2, LILRB2, LIME1, LIPT2, LIX1L, LMCD1, LMNTD2, LONRF1, LPAR2, LPCAT3, LRFN1, LRIG1, LRRC23, LRRC24, LRRC32, LRRC47, LRRC61, LRRC75A, LRRC8A, LSM14B, LSM4, LSS, LTA, LTB, LTB4R, LTK, LUC7L2, LXN, LY86, LYAR, LYN, LYRM9, LZTS2, LZTS3, MADCAM1, MAGEE1, MAN2B1, MAP1A, MAP1LC3B2, MAP3K1, MAP3K11, MAP3K6, MAP3K8, MAP4K1, MAP4K2, MAPK13, MAPK3, MAPK8IP3, MAPKAPK3, MAPKBP1, MASP2, MAST1, MAT2A, MAZ, MBD6, MBLAC1, MBTPS1, MCAT, MCM2, MCM4, MCM7, MCM8, MCUR1, MDH1, MED16, MED19, MED25, MED31, MED6, METTL18, METTL21A, METTL5, MEX3B, MEX3D, MFAP4, MFF, MFGE8, MGST3, MIEF2, MKI67, MLF2, MLLT11, MLLT6, MMACHC, MMD, MMGT1, MMP14, MMP24, MOGS, MORN4, MOSPD3, MPC1, MPG, MPHOSPH6, MPP1, MPV17L2, MROH6, MRPL21, MRPL30, MRPL32, MRPL38, MRPL4, MRPL43, MRPL46, MRPL55, MRPS12, MRPS15, MRPS2, MRPS24, MRPS34, MS4A6A, MSANTD2, MSANTD3-TMEFF1, MSL1, MSRA, MST1, MT1F, MT1G, MT1H, MT1X, MT2A, MTA1, MTERF2, MTHFSD, MTUS1, MUC1, MVK, MVP, MX1, MX2, MXD3, MXD4, MYBBP1A, MYBL2, MYCL, MYD88, MYEF2, MYL4, MYPOP, MYSM1, N4BP3, NAA16, NABP2, NADK, NAGPA, NANOS1, NAP1L3, NAP1L5, NAT9, NCAPD2, NCAPG, NCAPH2, NCF4, NCKAP1L, NCOA5, NDE1, NDRG1, NDUFA13, NDUFA3, NDUFA8, NDUFB7, NDUFS8, NECAB3, NEDD1, NEIL2, NEK3, NEK6, NET1, NETO2, NEURL2, NFATC2IP, NFATC3, NFE2, NFE2L3, NFIL3, NFXL1, NHLRC4, NHP2, NICN1, NIPA2, NIPSNAP1, NIPSNAP3A, NISCH, NKG7, NKIRAS2, NKX3-1, NKX3-2, NLE1, NLRX1, NMB, NME2, NME3, NME4, NMRAL1, NMRK1, NOA1, NOC2L, NOP9, NOS2, NPC1, NPDC1, NPPC, NPW, NQO2, NR1D1, NR2C2AP, NR3C1, NRGN, NRN1, NRN1L, NSG1, NSMF, NTHL1, NUAK2, NUBP2, NUCB1, NUDT1, NUDT15, NUDT16L1, NUDT17, NUDT21, NUDT8, NUMBL, NUP62, NUP93, NXT1, NYNRIN, OAS1, OCEL1, OIP5, OR13A1, OR1L1, OR7A5, ORAI2, ORM2, ORMDL2, OS9, OSBPL7, OSCP1, OSGEP, OSM, OSR2, OTUB1, OTUD3, OTUD4, OTUD6B, OTULIN, OVGP1, P2RX1, P2RY14, P3H4, PACSIN3, PAFAH1B3, PAFAH2, PAIP1, PAK1IP1, PANK1, PAOX, PAPOLG, PAQR6, PAQR7, PARD6B, PARP12, PARP14, PARP3, PARVB, PASK, PATZ1, PBDC1, PBX4, PCBD1, PCDHB9, PCED1A, PCGF3, PCID2, PCIF1, PCOLCE, PCYOX1, PCYT2, PDE7B, PDGFRL, PDHB, PDIA2, PDK2, PDLIM7, PDPR, PDZD11, PEF1, PERP, PET117, PEX10, PEX11B, PEX11G, PEX6, PFKL, PFKM, PFKP, PFN1, PGAP3, PGGT1B, PGP, PGPEP1, PGRMC1, PHLDA2, PHLDB3, PHPT1, PIANP, PIAS3, PICK1, PIDD1, PIF1, PIGA, PIGC, PIGG, PIH1D1, PIK3C2B, PIK3IP1, PIN1, PINK1, PIP4K2B, PITHD1, PITPNC1, PITRM1, PKD2, PKIG, PKMYT1, PKN3, PLA2G1B, PLAC8, PLAGL2, PLCB3, PLCD1, PLCG1, PLCH1, PLEK, PLEKHA4, PLEKHG2, PLEKHH3, PLEKHM3, PLIN2, PLK1, PLOD3, PLTP, PLXNA3, PM20D2, PMAIP1, PNKP, PNMA1, PNRC1, POFUT4, POGLUT1, POLD1, POLD2, POLD4, POLE, POLE2, POLM, POLR1E, POLR2E, POLR3A, POLR3F, POLRMT, PORCN, POU2AF1, POU4F1, PPAN, PPCS, PPFIBP2, PPIA, PPIE, PPM1M, PPP1R11, PPP1R14C, PPP1R15A, PPP1R16A, PPP1R16B, PPP1R18, PPP1R36, PPP1R3E, PPP1R3G, PPP1R8, PPP2R2C, PPP2R5B, PPP4R1, PPT2, PPTC7, PRAF2, PREPL, PREX1, PRG2, PRICKLE3, PRKAB1, PRKACA, PRKAR2A, PRKCSH, PRKG2, PROB1, PROX1, PRPF3, PRPF38A, PRPF4, PRR11, PRR14, PRR22, PRSS57, PRX, PSEN2, PSKH1, PSMA8, PSMB5, PSMC3IP, PSMD13, PSMD9, PSMG1, PSRC1, PSTK, PTCD3, PTCH2, PTEN, PTMS, PTOV1, PTPN6, PTPN7, PTPRC, PTPRG, PTRH2, PUF60, PVRIG, PXDC1, PXDN, PXMP4, PXN, PYCARD, PYROXD2, QPRT, QSER1, QSOX1, R3HCC1L, RAB11FIP1, RAB31, RAB33A, RAB34, RAB37, RAB3D, RAB3IP, RABAC1, RABL2A, RABL6, RAC3, RAD51C, RAD54L, RAD9A, RAG1, RAG2, RANBP9, RANGAP1, RAPSN, RASA4, RASAL1, RASAL3, RASGRP2, RASSF7, RBBP9, RBFA, RBKS, RBM12B, RBM14, RBM15, RBM42, RBM43, RBM4B, RBMXL1, RBPMS, RCAN1, RCCD1, RCE1, RCL1, RCN1, RCSD1, RDH11, RDH14, RECQL5, RELA, RELL1, RELT, REM2, RFX8, RFXANK, RGL1, RGS1, RGS2, RHBDF1, RHCE, RHOB, RHOC, RHOV, RHPN1, RILP, RILPL2, RIPK1, RIPK3, RITA1, RLIM, RNASE6, RNASEH2C, RNASEK, RNF123, RNF166, RNF183, RNF187, RNF26, RNF31, RNF40, RNPEPL1, RPA2, RPA4, RPL15, RPL36A, RPL37, RPL37A, RPP25, RPP25L, RPRML, RPS10, RPS11, RPS18, RPS2, RPS21, RPS27, RPS29, RPS3, RPS5, RPS9, RPSA, RPUSD4, RRP1B, RRP36, RSAD1, RUNDC1, RUSC1, S100A10, S100A16, S100A2, S100A4, S100A6, S1PR1, S1PR2, SAC3D1, SACK1D, SAG, SAMD1, SAMM50, SAP130, SAP25, SAPCD2, SARM1, SASH3, SAXO4, SCAMP3, SCAMP5, SCD, SCNN1D, SCRIB, SCRN2, SCX, SDAD1, SDHA, SDHB, SDHC, SDHD, SEC23IP, SEC63, SELL, SEMA4A, SEMA6C, SEPHS1, SERHL2, SERINC2, SERPINB1, SERPINB9, SERPINF1, SERTAD3, SETD6, SF3B2, SGSH, SH3BGRL3, SH3BP5, SH3BP5L, SH3GLB2, SHANK1, SHCBP1, SHISA4, SIGIRR, SIPA1, SIPA1L2, SIT1, SLA, SLBP, SLC10A3, SLC12A3, SLC12A4, SLC15A3, SLC18B1, SLC20A1, SLC25A15, SLC25A35, SLC25A39, SLC25A40, SLC25A44, SLC25A45, SLC26A6, SLC29A1, SLC29A3, SLC2A3, SLC2A4RG, SLC2A5, SLC2A8, SLC30A5, SLC33A2, SLC35A3, SLC35A4, SLC35A5, SLC35B2, SLC35B4, SLC35F6, SLC37A4, SLC38A12, SLC38A7, SLC41A1, SLC41A3, SLC43A2, SLC43A3, SLC5A10, SLC6A8, SLFN12, SLFN13, SLIRP, SMAP2, SMARCA4, SMARCC2, SMARCD1, SMG7, SMIM10L1, SMIM19, SMIM24, SMIM3, SMNDC1, SMUG1, SMYD5, SNAI3, SNAPC2, SNRNP40, SNRNP48, SNTA1, SNX32, SOCS2, SOD2, SORBS3, SORT1, SOX12, SOX7, SP1, SP110, SP4, SP9, SPATA24, SPC25, SPIB, SPINT2, SPMAP1, SPNS1, SPOCK2, SPR, SPRR2A, SPRY1, SPRYD7, SPSB3, SPTAN1, SRA1, SREBF1, SRL, SRRD, SRSF7, SSBP4, SSRP1, SSU72, ST3GAL5, STAG3, STAT5A, STK11IP, STK24, STK4, STMN3, STOML1, SURF1, SYK, SYMPK, SYNGR3, SYNJ2, TAB1, TACC2, TAF13, TAGAP, TAPBPL, TARBP1, TARBP2, TAS2R13, TAS2R19, TAS2R20, TAS2R30, TBC1D10A, TBC1D10B, TBC1D17, TBCB, TBL3, TBXA2R, TCAF2, TCEA2, TCEAL2, TCIRG1, TCL1B, TCP11L2, TCTN1, TCTN2, TEAD2, TEFM, TEX264, TFDP1, TFF3, TGFBRAP1, THAP5, THAP9, THEMIS2, THOC6, THOP1, THRA, THYN1, TIA1, TIGD2, TIMM21, TIMM50, TIMM8A, TIMP1, TIPE1, TIRAP, TKFC, TLE3, TLR9, TM2D2, TM2D3, TM7SF3, TMCC2, TMCC3, TMED8, TMEM102, TMEM106C, TMEM11, TMEM115, TMEM120A, TMEM121, TMEM127, TMEM128, TMEM129, TMEM14C, TMEM150A, TMEM18, TMEM186, TMEM201, TMEM205, TMEM217, TMEM218, TMEM223, TMEM231, TMEM234, TMEM238, TMEM265, TMEM39B, TMEM41A, TMEM60, TMEM63A, TMEM68, TMEM70, TMEM80, TMEM86B, TMEM97, TMPO, TMPPE, TMSB4X, TNF, TNFRSF13C, TNFRSF14, TNFSF13B, TNFSF4, TNPO2, TOE1, TOMM40L, TONSL, TOP3A, TOR2A, TOX2, TP53I11, TP53INP1, TPI1, TPM1, TPM2, TPP2, TPRN, TRAF5, TRAF6, TRAK1, TRIM13, TRIM14, TRIM22, TRIM26, TRIM32, TRIM39, TRIM43, TRIM46, TRIM47, TRMT1, TRMT10B, TRMT13, TRMT2A, TRMT5, TRPV2, TSC22D3, TSEN54, TSPAN3, TSPAN33, TSR2, TSR3, TTC14, TTC24, TTYH2, TUBA1B, TUBA8, TUBB, TUBB3, TUBG1, TUBG2, TUSC2, U2AF1L4, U2SURP, UBA52, UBA7, UBE2C, UBE2R2, UBE2S, UBE2T, UBL4A, UBLCP1, UBP1, UBTD1, UBTF, UBXN11, UBXN6, UCN, UCP2, UCP3, UHRF1, ULK3, UMODL1, UNC5CL, UPP1, UQCR10, UQCRHL, UROD, USF2, USP19, USP21, USP44, UTS2R, UVSSA, VAMP1, VAMP5, VANGL2, VAT1, VKORC1, VMAC, VPS18, VPS72, WDR13, WDR18, WDR24, WDR25, WDR54, WDR6, WDR83, WDR89, WDR90, WFS1, WIZ, WNT16, XPNPEP2, XPO6, XPOT, YBEY, YDJC, YIPF1, YIPF3, YJEFN3, YPEL1, YPEL2, YPEL5, ZBED8L, ZBP1, ZBTB1, ZBTB12, ZBTB18, ZBTB2, ZBTB22, ZBTB4, ZBTB42, ZBTB44, ZBTB47, ZBTB49, ZC2HC1A, ZC2HC1B, ZC2HC1C, ZC3H10, ZC3H12A, ZCCHC17, ZCCHC18, ZCCHC8, ZDHHC14, ZDHHC18, ZDHHC24, ZFAND2A, ZFAND2B, ZFAT, ZIC5, ZKSCAN1, ZKSCAN4, ZKSCAN8, ZMYND8, ZNF101, ZNF107, ZNF136, ZNF181, ZNF195, ZNF202, ZNF213, ZNF219, ZNF222, ZNF224, ZNF280B, ZNF282, ZNF304, ZNF333, ZNF382, ZNF395, ZNF396, ZNF414, ZNF416, ZNF419, ZNF426, ZNF430, ZNF432, ZNF439, ZNF440, ZNF445, ZNF446, ZNF467, ZNF473, ZNF497, ZNF510, ZNF544, ZNF552, ZNF572, ZNF574, ZNF575, ZNF579, ZNF580, ZNF584, ZNF585A, ZNF587, ZNF587B, ZNF598, ZNF599, ZNF619, ZNF623, ZNF629, ZNF641, ZNF646, ZNF652, ZNF668, ZNF687, ZNF691, ZNF707, ZNF714, ZNF746, ZNF747, ZNF764, ZNF775, ZNF79, ZNF792, ZNF793, ZNF821, ZNF830, ZNF888, ZNFX1, ZNHIT2, ZSCAN29, ZXDB, ZXDC, ZYX
Column: 277_2026_7107_MOESM1_ESM.xlsx-Table_S1-Supplementary_Table_1_Gene_expression_changes_ΔOCI-LY19_vs_ΔToledo_using_original_cells_as_the_reference

Paper: PMC13590448
